Paper: PMC5577269
Gene lists read by software from the paper's tables and supplementary files (Rummagene). Names were converted to human gene symbols, whatever the organism studied; row order is not kept.

Column: 41598_2017_Article_10488.nxml--Gene
Caption: cord in an enlarged sample group (Table 1). We included donors assayed by RNA-Seq (**5**)  List of qRT-PCR validated genes and TaqMan Assay IDsAPOC1ATP2B3CHD5MYT1LSTX1BSNAP25CTSSSOD2SLC1A2GPX3HMGCRHMGCS1INASERPINA3HECW1CD48GAPDH*HPRT1*PGK1*POLR2A*
Genes (16): UNC13A CPLX1 DNM1 SLC17A6 STXBP1 STX1B CPLX2 SLC18A3 CACNA1B RAB3A SLC32A1 RIMS1 UNC13C CTRL NSF SNAP25

Column: 41598_2017_Article_10488.nxml--Gene_Symbol
Genes (16): GPX3 CD48 SLC1A2 APOC1 SOD2 HECW1 STX1B SNAP25 CHD5 MYT1L CTSS HMGCR ATP2B3 HMGCS1 INA SERPINA3
